Gene lists read by software from the paper's tables and supplementary files (Rummagene). Names were converted to human gene symbols, whatever the organism studied; row order is not kept.

Genes (9): FCGR3B TGFBR1 TNFRSF1A LGALS3 S100A9 CD14 CD3E ENTPD1 CASP3
Column: ADVS-9999-e78490-s001.docx-5-Gene_1

Genes (9): TGFBR2 NT5E LYZ LGALS1 CD68 IL1B CD2 S100A8 CASP7
Column: ADVS-9999-e78490-s001.docx-5-Gene_2

Genes (7): LCK PDE4D LCN2 CASP9 CD200 SMAD2 CSF1R
Column: ADVS-9999-e78490-s001.docx-5-Gene_3

Genes (8): STC1 PTPRC CAT BAX NT5DC2 ITGAM CD14 SMAD3
Column: ADVS-9999-e78490-s001.docx-5-Gene_4

Genes (8): ENTPD1 TOP3A SPP1 SMAD4 BAK1 VAV1 GPX1 FCGR1A
Column: ADVS-9999-e78490-s001.docx-5-Gene_5

Genes (6): FCGR3B FYN GPD2 IRF4 CD68 CD36
Column: ADVS-9999-e78490-s001.docx-5-Gene_6

Paper: PMC13735433
